Gene lists read by software from the paper's tables and supplementary files (Rummagene). Names were converted to human gene symbols, whatever the organism studied; row order is not kept.

Genes (5): CCL2, CDCP1, LIFR, FLT3LG, ADA
Column: fimmu-14-1186097.pdf-7-Unnamed_5

Genes (14): IL12B, CCL20, CCL19, S100A12, LIFR, HGF, PLAU, KITLG, CDCP1, SLAMF1, IL18, FGF21, CCL2, ADA
Column: fimmu-14-1186097.pdf-7-Unnamed_38

Genes (5): IL6, IL18, SULT1A1, S100A12, ADA
Column: fimmu-14-1186097.pdf-8-Unnamed_7

Genes (5): IL7, CCL25, IL10RB, MMP10, IL17A
Column: DataSheet_1.pdf-10-Unnamed_0
Caption: were significantly elevated in NASH compared to NAFL patients ( Figures 1C, D and **Figure S1**)  Click here for additional data file

Genes (18): TNFRSF11B, CCL3, CCL7, HGF, LTA, CD6, GDNF, CD244, CCL13, CCL20, CCL2, IL6, CCL28, CDCP1, LIFR, CCL4, SLAMF1, CCL19
Column: DataSheet_1.pdf-11-CXCL11
Caption: were significantly elevated in NASH compared to NAFL patients ( Figures 1C, D and **Figure S1**)  Click here for additional data file

Genes (17): CCL23, TGFA, SULT1A1, FGF19, CCL11, CCL25, TNFSF10, CD40, CCL4, TNFSF12, NGF, KITLG, OSM, CCL3, IL7, AXIN1, TNFSF14
Column: DataSheet_1.pdf-11-MMP-1
Caption: were significantly elevated in NASH compared to NAFL patients ( Figures 1C, D and **Figure S1**)  Click here for additional data file

Genes (8): CCL2, IL7, TNFSF14, OSM, CXCL11, IL18, TNFRSF11B, CXCL10
Column: DataSheet_1.pdf-12-CCL11
Caption: were significantly elevated in NASH compared to NAFL patients ( Figures 1C, D and **Figure S1**)  Click here for additional data file

Genes (6): LTA, CX3CL1, IL17A, TNFSF14, CCL20, TNFSF11
Column: DataSheet_1.pdf-13-CCL20
Caption: were significantly elevated in NASH compared to NAFL patients ( Figures 1C, D and **Figure S1**)  Click here for additional data file

Genes (8): IL12B, IL7, CD244, CD5, CXCL10, CX3CL1, CDCP1, IL17A
Column: DataSheet_1.pdf-13-IL-12B
Caption: were significantly elevated in NASH compared to NAFL patients ( Figures 1C, D and **Figure S1**)  Click here for additional data file

Genes (8): VEGFA, CXCL5, SULT1A1, AXIN1, KITLG, CST5, CXCL1, TNFSF10
Column: DataSheet_1.pdf-14-IL-17A_DNER_IL18STAMPB
Caption: were significantly elevated in NASH compared to NAFL patients ( Figures 1C, D and **Figure S1**)  Click here for additional data file

Genes (6): CXCL6, MMP10, S100A12, TNFRSF11B, CCL13, CXCL11
Column: DataSheet_1.pdf-14-LIF-RCCL28ADACX3CL1
Caption: were significantly elevated in NASH compared to NAFL patients ( Figures 1C, D and **Figure S1**)  Click here for additional data file

Genes (9): CXCL6, CCL11, CD274, NGF, CXCL10, CCL25, CXCL9, MMP10, CXCL11
Column: DataSheet_1.pdf-15-ADA
Caption: were significantly elevated in NASH compared to NAFL patients ( Figures 1C, D and **Figure S1**)  Click here for additional data file

Genes (5): IL10RB, CD244, DNER, CD5, TNFSF11
Column: DataSheet_1.pdf-15-FGF-21
Caption: were significantly elevated in NASH compared to NAFL patients ( Figures 1C, D and **Figure S1**)  Click here for additional data file

Genes (16): CCL11, ADA, OSM, VEGFA, TNFSF10, TNFSF14, CCL25, CCL3, CD40, CX3CL1, CCL4, S100A12, DNER, TNFSF12, TGFA, IL17A
Column: DataSheet_1.pdf-16-Unnamed_1
Caption: were significantly elevated in NASH compared to NAFL patients ( Figures 1C, D and **Figure S1**)  Click here for additional data file

Genes (11): IL12B, TNFRSF11B, CCL8, CXCL9, TNFSF12, SLAMF1, ADA, CDCP1, CXCL8, TNFSF11, CCL19
Column: DataSheet_1.pdf-16-CXCL10
Caption: were significantly elevated in NASH compared to NAFL patients ( Figures 1C, D and **Figure S1**)  Click here for additional data file

Genes (18): EPHB6, IL18, SLK, ATRX, DDIT3, COL11A1, TNFRSF1A, RALBP1, VCAM1, ANGPT2, PSMD1, S100A12, TNFRSF8, UMPS, FPR3, PSMD2, S100A8, FECH
Column: DataSheet_1.pdf-22-Symbol
Caption: were significantly elevated in NASH compared to NAFL patients ( Figures 1C, D and **Figure S1**)  Click here for additional data file

Paper: PMC10277514
